Source: Rummagene, which extracts columns of genes from supplementary tables. Genes are given as human symbols even where the study used another organism, and not in the table's order.

Genes (365): ABL1, ACVR1B, ACVR1C, ACVR2A, AKT1, AKT2, AKT3, ALK, ALKBH2, ALKBH3, AMER1, AMH, ANGPT1, APC, APH1B, AR, ARID1A, ARID1B, ARID2, ARNT2, ASXL1, ATM, ATR, ATRX, AXIN1, AXIN2, B2M, BAD, BAIAP3, BAMBI, BAP1, BAX, BCL2, BCL2A1, BCL2L1, BCOR, BDNF, BID, BIRC3, BIRC7, BMP2, BMP4, BMP5, BMP6, BMP7, BMP8A, BMPR1B, BNIP3, BRAF, BRCA1, BRCA2, BRIP1, CACNA1C, CACNA1D, CACNA1E, CACNA1G, CACNA1H, CACNA2D1, CACNA2D2, CACNA2D3, CACNA2D4, CACNB2, CACNB3, CACNB4, CACNG1, CACNG4, CACNG6, CALML3, CALML5, CALML6, CAMK2B, CAPN2, CARD11, CASP10, CASP12, CASP3, CASP7, CASP8, CASP9, CBL, CBLC, CCNA1, CCNA2, CCNB1, CCNB3, CCND1, CCND2, CCND3, CCNE1, CCNE2, CCNO, CCR7, CD14, CD19, CD40, CDC14A, CDC14B, CDC25A, CDC25B, CDC25C, CDC6, CDC7, CDH1, CDK2, CDK4, CDK6, CDKN1A, CDKN1B, CDKN1C, CDKN2A, CDKN2B, CDKN2C, CDKN2D, CEBPA, CEBPE, CHAD, CHEK1, CHEK2, CHUK, CIC, CLCF1, CNTFR, COL11A1, COL11A2, COL1A1, COL1A2, COL24A1, COL27A1, COL2A1, COL3A1, COL4A3, COL4A4, COL4A5, COL4A6, COL5A1, COL5A2, COL6A6, COMP, CREB3L1, CREB3L3, CREB3L4, CREB5, CREBBP, CRLF2, CSF1R, CSF2, CSF3, CSF3R, CTNNB1, CUL1, CXCL8, CXXC4, CYLD, DAXX, DDB2, DDIT3, DDIT4, DKK1, DKK2, DKK4, DLL1, DLL3, DLL4, DNMT1, DNMT3A, DTX1, DTX3, DTX4, DUSP10, DUSP2, DUSP4, DUSP5, DUSP6, DUSP8, E2F1, E2F5, EFNA1, EFNA2, EFNA3, EFNA5, EGF, EGFR, EIF4EBP1, ENDOG, EP300, EPHA2, EPO, EPOR, ERBB2, ERCC2, ERCC6, ETS2, ETV1, ETV4, ETV7, EYA1, EZH2, FAAP24, FANCA, FANCB, FANCC, FANCE, FANCF, FANCG, FANCL, FAS, FASLG, FBXW7, FEN1, FGF1, FGF10, FGF11, FGF12, FGF13, FGF14, FGF16, FGF17, FGF18, FGF19, FGF2, FGF20, FGF21, FGF22, FGF23, FGF3, FGF4, FGF5, FGF6, FGF7, FGF8, FGF9, FGFR1, FGFR2, FGFR3, FGFR4, FLNA, FLNC, FLT1, FLT3, FN1, FOS, FOSL1, FOXL2, FOXO4, FST, FUBP1, FUT8, FZD10, FZD2, FZD3, FZD7, FZD8, FZD9, GADD45A, GADD45B, GADD45G, GAS1, GATA1, GATA2, GATA3, GDF6, GHR, GLI1, GLI3, GNA11, GNAQ, GNAS, GNG12, GNG4, GNG7, GNGT1, GPC4, GRB2, GRIA3, GRIN1, GRIN2A, GRIN2B, GSK3B, GTF2H3, GZMB, H2AX, H3-3A, H3-5, H3C10, H3C2, H3C8, HDAC1, HDAC10, HDAC11, HDAC2, HDAC4, HDAC5, HDAC6, HELLS, HES1, HES5, HGF, HHEX, HHIP, HMGA1, HMGA2, HNF1A, HOXA10, HOXA11, HOXA9, HPGD, HRAS, HSP90B1, HSPA1A, HSPA2, HSPA6, HSPB1, IBSP, ID1, ID2, ID4, IDH1, IDH2, IFNA17, IFNA2, IFNA7, IFNG, IGF1, IGF1R, IGFBP3, IKBKB, IKBKG, IL10, IL11, IL11RA, IL12A, IL12B, IL12RB2, IL13, IL13RA2, IL15, IL19, IL1A, IL1B, IL1R1, IL1R2, IL1RAP, IL20RA, IL20RB, IL22RA1, IL22RA2, IL23A, IL23R, IL24, IL2RA, IL2RB, IL3, IL3RA, IL5RA, IL6, IL6R, IL7, IL7R, INHBA, INHBB, IRAK2, IRAK3, IRS1, ITGA2, VEGFD
Column: oncotarget-11-4123-s002.xlsx-Supplementary_Table_2-Probe_Name

Genes (365): AFDN, ITGA3, ITGA6, ITGA7, ITGA8, ITGA9, ITGB3, ITGB4, ITGB6, ITGB7, ITGB8, JAG1, JAG2, JAK1, JAK2, JAK3, JUN, KAT2B, KDM5C, KDM6A, KIT, KITLG, KLF4, KMT2C, KMT2D, KRAS, LAMA1, LAMA3, LAMA5, LAMB3, LAMB4, LAMC2, LAMC3, LAT, LEF1, LEFTY1, LEFTY2, LEP, LEPR, LFNG, LIF, LIFR, LIG4, LRP2, LTBP1, MAD2L2, MAML2, MAP2K1, MAP2K2, MAP2K4, MAP2K6, MAP3K1, MAP3K12, MAP3K13, MAP3K14, MAP3K20, MAP3K5, MAP3K8, MAPK1, MAPK10, MAPK12, MAPK3, MAPK8, MAPK8IP1, MAPK8IP2, MAPK9, MAPT, MCM2, MCM4, MCM5, MCM7, MDC1, MDM2, MECOM, MED12, MEN1, MET, MFNG, MGMT, MLF1, MLH1, MLLT3, MMP3, MMP7, MMP9, MNAT1, MPL, MPO, MSH2, MSH6, MTOR, MUTYH, MYB, MYC, MYCN, MYD88, NASP, NBN, NCOR1, NF1, NF2, NFATC1, NFE2L2, NFKB1, NFKBIA, NFKBIZ, NGF, NGFR, NKD1, NODAL, NOG, NOS3, NOTCH1, NOTCH2, NOTCH3, NPM1, NPM2, NR4A1, NR4A3, NRAS, NSD1, NSD2, NSD3, NTF3, NTHL1, NTRK1, NTRK2, NUMBL, NUPR1, OSM, PAK3, PAK5, PAX3, PAX5, PAX8, PBRM1, PBX1, PBX3, PCK1, PCNA, PDGFA, PDGFB, PDGFC, PDGFD, PDGFRA, PDGFRB, PGF, PHF6, PIK3CA, PIK3CB, PIK3CD, PIK3CG, PIK3R1, PIK3R2, PIK3R3, PIK3R5, PIM1, PITX2, PKMYT1, PLA1A, PLA2G10, PLA2G2A, PLA2G3, PLA2G4A, PLA2G4C, PLA2G4E, PLA2G4F, PLA2G5, PLAT, PLAU, PLCB1, PLCB4, PLCE1, PLCG2, PLD1, PML, POLB, POLD1, POLD4, POLE2, POLR2D, POLR2H, POLR2J, PPARG, PPARGC1A, PPP2CB, PPP2R1A, PPP2R2B, PPP2R2C, PPP3CA, PPP3CB, PPP3CC, PPP3R1, PPP3R2, PRDM1, PRKAA2, PRKACA, PRKACB, PRKACG, PRKAR1B, PRKAR2A, PRKAR2B, PRKCA, PRKCB, PRKCG, PRKDC, PRKX, PRL, PRLR, PRMT8, PROM1, PTCH1, PTCRA, PTEN, PTPN11, PTPN5, PTPRR, PTTG2, RAC1, RAC2, RAC3, RAD21, RAD50, RAD51, RAD52, RAF1, RASA4, RASAL1, RASGRF1, RASGRF2, RASGRP1, RASGRP2, RB1, RBX1, RELA, RELN, RET, RFC3, RFC4, RHOA, RIN1, RNF43, RPA3, RPS27A, RPS6KA5, RPS6KA6, RRAS2, RUNX1, RUNX1T1, RXRG, SETBP1, SETD2, SF3B1, SFN, SFRP1, SFRP2, SFRP4, SGK2, SHC1, SHC2, SHC3, SHC4, SIN3A, SIRT4, SIX1, SKP1, SKP2, SMAD2, SMAD3, SMAD4, SMAD9, SMARCA4, SMARCB1, SMC1A, SMC1B, SMC3, SMO, SOCS1, SOCS2, SOCS3, SOS1, SOS2, SOST, SOX17, SOX9, SP1, SPOP, SPP1, SPRY1, SPRY2, SPRY4, SRSF2, SSX1, STAG2, STAT1, STAT3, STAT4, STK11, STMN1, SUV39H2, SYK, TBL1XR1, TCF3, TCF7L1, TCL1B, TET2, TFDP1, TGFB1, TGFB2, TGFB3, TGFBR2, THBS1, THBS4, THEM4, TIAM1, TLR2, TLR4, TLX1, TMPRSS2, TNC, TNF, TNFAIP3, TNFRSF10A, TNFRSF10B, TNFRSF10C, TNFRSF10D, TNFSF10, TNN, TNR, TP53, TPO, TRAF7, TSC1, TSHR, TSLP, TSPAN7, TTK, U2AF1, UBB, UBE2T, UTY, VEGFA, VEGFC, VHL, WEE1, WIF1, WNT10A, WNT10B, WNT11, WNT16, WNT2, WNT2B, WNT3, WNT4, WNT5A, WNT5B, WNT6, WNT7A, WNT7B, WT1, XPA, XRCC4, ZBTB16, ZBTB32, ZIC2
Column: oncotarget-11-4123-s002.xlsx-Supplementary_Table_2-Probe_Name_1

Genes (30): BMP7, CALML5, CAMK2B, CCR7, COL11A1, COL1A1, COL1A2, COL3A1, COL5A1, COL6A6, COMP, DUSP4, EGF, FGFR3, FN1, FZD10, LIFR, LRP2, MAPT, PAK3, PLCB1, PLCB4, PRKAA2, RXRG, SFRP2, SPP1, TNR, WIF1, WNT5A, WNT7B
Column: oncotarget-11-4123.nxml--A_MEC
Caption: the Wnt pathway (WNT7B, FZD10, SFRP2), while PLCB1, CAMK2B, PLCB4 and WIF1 are downregulated (**Table 3A**)  Pair-to-pair analysisGeneCOMPWNT7BCOL1A1BMP7FZD10COL11A1CCR7SFRP2COL1A2SPP1FN1FGFR3COL3A1DUSP4COL5A1WNT5ATNRPRKAA2PAK3RXRGPLCB1LIFRCOL6A6CAMK2BPLCB4WIF1MAPTLRP2EGFCALML5

Paper: PMC7665229
